Source: Rummagene, which extracts columns of genes from supplementary tables. Genes are given as human symbols even where the study used another organism, and not in the table's order.

Genes (7): B2M CREB1 CXCL3 CXCL5 GAPDH PPBP UBC
Column: mmc4.xlsx-04102024_LigandCombo_siCREB_QPC-Biological_Set_Name

Genes (6): CREB1 CXCL3 CXCL5 GAPDH PPBP UBC
Column: mmc4.xlsx-04262024_LigandCombo_siCREB_QPC-Biological_Set_Name; mmc4.xlsx-07252024_LigandCombo_siCREB_QPC-Biological_Set_Name; mmc4.xlsx-08152024_LigandCombo_siCREB_QPC-Biological_Set_Name; mmc4.xlsx-09192024_LigandCombo_siCREB_QPC-Biological_Set_Name

Paper: PMC12496203
